Paper: PMC10933460
Source: Rummagene, which extracts columns of genes from supplementary tables. Genes are given as human symbols even where the study used another organism, and not in the table's order.

Column: mmc1.docx-0-Gene
Genes (15): CBY1 CCND1 CD44 DKK1 DKK2 DKK3 GAPDH NKD1 NKD2 NLK POU5F1 SOST SOX17 VEGFA WIF1

Column: mmc1.docx-1-Genes
Genes (12): AXIN2 CBY1 CSNK1A1 DKK1 DKK2 DKK3 NKD1 NKD2 NLK SOST SOX17 WIF1

Column: mmc2.xlsx-Sheet1-The_potential_HOTTIP-binding_proteins_from_bioinformatics_analysis_softwares
Genes (18): AGO1 AGO2 AGO3 AGO4 BABAM2 DHX36 DIS3 FBL FTO G3BP1 IGF2BP1 LATS2 MOV10 PTBP1 SOX2 SRSF2 WDR33 WDR5

Column: mmc2.xlsx-Sheet1-Unnamed_2
Genes (137): ABCA10 ABCA5 ABCC8 ABCC9 ADAMTS12 AGO2 AGO3 AGO4 APLP2 AQR ARAP1 ARHGAP35 ATAD2B ATP1B4 AUTS2 BABAM2 BAZ1A BAZ1B BICRA BIVM-ERCC5 CADPS CARMIL1 CASKIN1 CC2D2A CCDC180 CCDC88B CCER1 CCNB3 CECR2 CENPA CEP162 CEP164 CFAP43 CFTR CHIC1 CLIP1 CSRNP3 CTTNBP2 CUL7 CUX2 DCAF1 DCAF8L2 DIS3 DNAJC5B DNMBP EEA1 EFCAB5 EIF4G3 ERCC6 ERICH3 FAM9A FBL FGD5 FHAD1 FHOD3 FMN1 FTO FYCO1 GAPVD1 GOLGA3 GRIN2B HMGXB3 HNRNPA2B1 HNRNPUL2 HRC IFT140 IGF1R IQGAP2 KANK4 KDM1B KIF21A KIF21B KIF27 LAMC3 LATS2 LRRC9 LRRIQ1 MAP3K1 MOV10 MRC2 MROH2B MTCL2 MYO15B NACAD NCAPD3 NES NISCH P3H3 PABPN1 PBRM1 PCF11 PCGF6 PDS5B PEG3 PHLDB1 POLA1 POLR1A POLR2A PPARGC1B PRDM2 PRX RAD54L2 RAPGEF2 RB1CC1 RRBP1 RSF1 RUSC2 SAMD9 SCRIB SFPQ SHROOM4 SMC4 SRSF2 STAG2 SYNJ1 TARBP1 TBL1X TDRD9 THOC2 TIAM1 TNIK TOP2A TOPBP1 TRIM26 TRIM41 TTBK1 TUT7 UBN1 UNC13A URB2 VPS8 WDR62 WDR97 ZMYND11 ZNF598 ZNF608 ZNF706
